Paper: PMC12865977
Source: Rummagene, which extracts columns of genes from supplementary tables. Genes are given as human symbols even where the study used another organism, and not in the table's order.

Column: 12935_2025_4128_MOESM1_ESM.xlsx-TableS3-Unnamed_9
Genes (11): CCDC83, ADCYAP1R1, DOCK1, CPA1, PLEKHG3, SCAF11, SLCO3A1, SPTB, RBM28, RPS6KC1, CDKAL1
